Source: Rummagene, which extracts columns of genes from supplementary tables. Genes are given as human symbols even where the study used another organism, and not in the table's order.

Genes (162): EGFL7, RET, TIA1, CASP3, CASP9, NNMT, FGF2, STC1, MAPK3, HNF4G, CCL5, NOTCH1, BAX, CDK9, ITGB1, PCDH10, GSK3B, PIK3CB, OCLN, CKS1B, ADAMTS12, SNAI1, VIM, NANOG, EPAS1, CDH2, HMMR, COL6A1, MCAM, CAPNS1, PROM1, CPM, RHOA, KDM5B, CDH5, PIK3R1, GPC6, MCL1, CCL2, SOX2, CCT4, MMP19, CDK6, SNCA, AKAP12, CDC6, ATG12, FOXQ1, SMAD4, SIRT1, STAT3, LAYN, AKT1, TGFA, FSD1, TJP1, ITGB4, KRAS, ZEB1, RAP1B, LIN28A, MAPK1, JAG1, MMP2, ADGRL2, PTK2, MMP13, PXN, AXL, ZNF174, PTBP2, MAPK8, STMN1, ROCK1, LTBP3, CDKN1A, HIF1A, GRB2, TYMS, ANXA2, MAPK14, FBXW8, MMP9, CTNNB1, EGFR, BCL2, NFE2L1, AURKB, YAP1, SP1, FBXW7, MAP2K2, SRSF1, CD36, KEAP1, SNAI2, DCTN6, CCAR2, ADAMTS1, MIA2, MMP14, HMGB1, AKAP9, ACVR2B, MAPK9, TEAD1, GLI2, CLDN5, LATS1, FAS, DRD1, SLC26A2, ABCA1, ROCK2, IGF1R, CXCR4, MAPK10, PPP1R13L, PTBP3, TRAF6, EZH2, RAB5A, VEGFA, POU5F1, CA2, ZEB2, CXCL5, FHL1, ATG4D, ROBO1, PARP1, BMPER, CDCP1, NFKB1, SFRP1, PRKCE, CDK4, CDH1, BMI1, TP53, ATG7, MAP2K1, CCND1, CDKN1B, SOCS1, BIRC7, MYBL2, TERF2, LPAR1, PCNA, FN1, LY6K, MYC, MTOR, CSF1, IQGAP1, MDM2, EPCAM, CTHRC1, ELAVL1, RASSF6, CHUK
Column: Table_2.xlsx-TARGETS-Unnamed_1
Caption: in humans than in mice we searched for their experimentally validated targets (EVT) ( **Supplementary Table 2**)  Pathway analysis of the lncRNAs EVT  Click here for additional data file

Genes (41): CDK14, LEF1, TGFB1, CDH1, CDK6, HMGA1, HMGA2, CTBP2, MET, MYC, WNT4, ADARB2, GPHA2, GATA3, USF1, IL6, SRSF5, NRAS, PNPLA2, STAT3, CXCR4, FUS, ROCK1, MCL1, E2F3, MMP2, BCL2, KLF6, CCND1, CDH2, IGF2, EIF4G1, ZEB1, CALCR, CTNNB1, MMP7, EZH2, MAPK6, DDX5, SIN3A, SPP1
Column: Table_2.xlsx-TARGETS-Unnamed_2
Caption: in humans than in mice we searched for their experimentally validated targets (EVT) ( **Supplementary Table 2**)  Pathway analysis of the lncRNAs EVT  Click here for additional data file

Genes (93): GCLM, GRN, CDH1, E2F3, ZEB2, E2F1, ISM1, TWIST1, HMGA2, HMGA1, SOX4, MTOR, IRS1, PDK1, PROM1, NANOG, ABCG2, CDKN1A, PA2G4, EIF4A3, FUT4, POU5F1, COL1A1, CALN1, IGF2BP3, DNMT3B, RUNX1, RUNX2, ABCC1, ERBB2, CTNNB1, FOXO1, PKM, VEGFA, CUL4A, CD151, DSG1, LIN28A, IGF1R, YES1, RB1, ABCB1, MAPK3, FOXM1, BAX, ALPL, EZH2, TGFBR3, PTBP1, MYC, SNAI2, VASH2, CDK8, COL2A1, GIT2, MACC1, PHLPP1, WNT1, PMAIP1, ZEB1, GCLC, CBL, TGFBI, DNMT1, TP53, SREBF1, AHCY, SPP1, EGFR, EPCAM, GSR, IL6, CYTH3, SOX2, VDR, G6PD, MAPK1, VIM, ABCC4, SOX8, NKD1, SIRT1, MMP9, FADD, NFE2L2, ABL1, AKT1, DICER1, CAMK2D, ID2, GSTP1, NQO1, PPP1R13L
Column: Table_2.xlsx-TARGETS-Unnamed_3
Caption: in humans than in mice we searched for their experimentally validated targets (EVT) ( **Supplementary Table 2**)  Pathway analysis of the lncRNAs EVT  Click here for additional data file

Genes (53): SKP2, JAK2, ZEB1, CTNNB1, GDF15, NFKB1, CDH2, DNMT1, SMAD7, SP7, RAC2, CASP3, KDR, CASP9, TP53, ILF3, TGFB1, NFE2L2, PTEN, ADH4, BRI3, CDH1, HES1, BCL2, EZH2, SRGAP1, ATG3, MET, HSPA5, ABCB1, JARID2, RAC1, BMP4, JUN, HOXA11, ABCG2, HDAC7, TPM1, HIF1A, RUNX2, CASP8, SMO, FOXO1, ABCC1, MDM2, AIFM2, RB1, E2F3, UBE2B, NLRP3, PDCD4, VEGFA, PHLPP1
Column: Table_2.xlsx-TARGETS-Unnamed_4
Caption: in humans than in mice we searched for their experimentally validated targets (EVT) ( **Supplementary Table 2**)  Pathway analysis of the lncRNAs EVT  Click here for additional data file

Genes (2161): PTPRJ, ARK2N, MYC, FAM91A1, BOD1L1, ATRN, MAP3K1, QKI, ALDH9A1, PRRG4, TANK, DTD1, PNISR, KCTD5, ZMYND8, MCU, ATP11B, SLC35F5, OTUD1, ANKRD46, IQCE, TMEM177, SCRIB, MIER3, HSPD1, PCBP2, EID1, DIS3, RSF1, FRK, CCSAP, TCF12, GCNT2, BAG3, LIN28B, KLHL42, TOP2A, ATOSA, KLHL14, KAT2B, HK2, C6orf62, NAPG, C11orf58, UMAD1, ERP44, SIN3B, TNFAIP3, USP15, HSDL1, EDEM3, RACK1, EPM2AIP1, GNAI3, SLFN11, ESCO1, IP6K2, ARL6IP6, NDUFV3, STAU1, IGIP, CARD8, DYNC1H1, ACVR2B, TSNAX, LIMA1, MARK2, GDI2, MOSMO, PRKAA1, RNF31, RTRAF, HDIP1, FZD7, CKAP5, PHF3, VRK3, CDCA8, RNF157, SNW1, NFAT5, GPATCH8, SMAD3, MPZ, NFE2L2, AP3M1, SNX10, ADAM17, DAZAP2, MAZ, WAPL, EPG5, SMG8, GPAA1, ACADM, SLC38A1, NNT, ZFP36, PCDH17, PRR14L, PPP1R15B, ABHD17C, PRTG, MCC, PIM1, PREPL, ALDOA, XPO5, USP53, SLK, C6orf89, ICE1, GOLM1, TMTC3, CHD9, RNF7, CAMK2D, UTP14C, ANLN, COBLL1, CEP152, CLDND1, TM7SF3, SS18L1, CAPN15, SLC9A6, FBXO8, C5orf22, SQLE, FMC1-LUC7L2, TASOR2, HMGCR, LONRF1, ZNF91, TSFM, PTEN, ZNF682, SRSF11, SMUG1, ILDR1, CHD7, ATG2B, SLC71A2, VANGL1, CSNK1G3, SSX2IP, MAGOHB, PYCR1, IRF2, TMED7, TANC2, GREB1L, RAB5B, IPO9, AKAP9, GNAS, MTREX, PMAIP1, RAD54B, MASTL, KIF23, SLC11A2, SLMAP, SCAMP1, TENT4A, KDM7A, DSCC1, HIPK1, C12orf75, TBL1XR1, ASPH, SF1, DVL3, ACVR1B, BLTP2, TRIM23, KMT5A, CDC42SE2, BACH1, EDRF1, MED21, ZNF620, BMF, MSL2, LAPTM4A, ZNF148, TUBA1B, DIP2A, ITSN2, KPNB1, COX11, THAP5, OGT, ZNF43, DEF8, MCTP2, KCMF1, SYNRG, SNX13, MCL1, TIMM23, FAU, ASXL1, ANKRD42, BNC2, ERI1, CDKN1A, WNK1, ELMOD2, UBE2E1, MAN1A1, TNRC6B, BTBD8, GRHL1, SFMBT1, AKAP1, ETV3, NAA25, FMNL2, GOLGA1, ENPP2, YES1, TENT2, RBM27, E2F7, CPNE3, ESD, EMC2, FBXW11, MOB1A, RAB4A, IGF2R, KANSL3, RAPGEF6, UBP1, NDUFAF6, TNFRSF10D, BCOR, PCNX1, POLR1F, CYB5A, PDPR, YKT6, SLC16A1, KHSRP, UBXN4, MAPK6, SLC12A2, USP42, CBX6, MED28, CS, SESN1, BAZ2B, AP3M2, UBXN2B, CEPT1, FAM76B, ARPP19, ADAM10, BICD2, NUAK2, SMAD5, ZBTB43, SLA, SLC35F2, MTCH1, JKAMP, ENPP4, SLC16A7, SAMD9L, POU2F1, ZBTB39, ARID3A, IDE, GINM1, CNOT6, PREP, TMOD3, TP53INP1, ZNF561, PGBD4, C8orf88, COX10, GNA13, SF3A1, KLF10, GLTP, IL6ST, PSME4, EIF1AD, UBE2Z, NDFIP2, COMMD2, ZNF431, MELK, DSTYK, SUZ12, METAP2, PXK, BKGD, SRPRA, KDELR2, NME1, CCNJ, UBE2B, JMJD6, GYG1, RASSF6, TMEM250, MEX3A, ZNF275, EDA2R, SLC25A44, NOC3L, SUMO3, PIK3C2A, FGF11, NOL4L, ZDHHC21, EMSY, PALM2AKAP2, PPAT, EIF4A3, CGGBP1, KMT2A, KLHL20, CARS1, TMEM64, RCCD1, PRC1, SGK3, G3BP1, TXNIP, EPSTI1, BCL2L2, IKZF1, DCTN4, EIF3B, STX16, APC, SAMSN1, SPRING1, UBE2R2, SAMD8, XRN1, ADO, SLC19A2, PI4K2B, ARL3, TMEM192, TSPAN14, SIX4, PDK1, HP1BP3, C19orf12, ZBTB37, CEP104, KRAS, ZBTB41, RBM26, ACOT9, TCF4, ZNF557, WDR76, HECTD3, DOP1A, GGA1, OSTM1, ALG13, SDHAF2, NAE1, BMPR2, SNX16, SPAG9, PCNA, DONSON, UBXN2A, TSC22D2, GTF2H1, HBP1, UQCRC2, POLR3F, CBFA2T2, HMGCLL1, ADD1, ZKSCAN5, PSKH1, SCAF11, RPS25, DENND4A, DDHD1, AGFG1, IER2, KCNQ5, EXOC1, IFNGR2, CASP8AP2, IP6K1, PPM1G, RAB12, SLC7A6OS, TUT7, ZBTB33, NAPEPLD, SQOR, HELLS, ZC3H7A, EIF3A, BAIAP2L1, CPD, DCAF6, E2F2, RAB3A, MPHOSPH8, NCOA3, SMG1, HIC2, SBF2, SOD1, HUWE1, RTN4, SLC2A1, RNF213, ZNF24, GMFB, BAG2, TECPR1, EEA1, STAU2, DHX36, MSANTD4, EIF4A2, HACD3, ZNF800, RIMOC1, RPS6KA5, LDAH, DUSP16, STK38, MFSD1, CLP1, ALDH3A2, CALM1, NRIP1, PDLIM5, SEC23A, ETNK1, VEZF1, FYCO1, GNAI1, ARNT, HACE1, ZNF564, SESN2, NDRG1, ATP6V1G1, CENPQ, MORF4L2, RPL30, MED13L, KDM5B, ZNF430, ZNF721, PRDX3, RORB, PSAP, BRWD3, BTN2A2, XRCC5, GRPEL2, ZNF772, PDCD10, BLOC1S6, RPS23, TTBK2, E2F4, POLR2B, JMY, CLDN11, CD46, SELENOK, NSD1, SEC24C, SLC2A12, KYAT3, SNRPB2, E2F3, LRRC8D, AGK, ZNF180, CASP3, CUL2, STK35, GBP2, B4GALT6, BPTF, SLC7A11, GNPDA1, PGRMC1, UBE2D1, TSLIG3B, MSN, LZIC, FBXO11, CIAO2A, TLCD1, MTIF3, SPIN4, FAM135A, COPA, DCLRE1B, HECTD1, MDM4, EEF2, CHD6, AKAP8L, NSD3, MRGBP, BPNT2, KRIT1, INIP, SARAF, USP14, LITAF, FOXN2, ATP13A3, ZNF644, CD59, DSG2, N4BP2L2, LCMT1, KANSL1, CCDC117, SETD5, NEK7, FAM47E-STBD1, MCM10, DIP2B, FAF2, HAUS5, BBS10, UQCRB, PCDH18, SDE2, FRS2, THAP4, TMCC1, TOMM34, ZNF605, FAABTP, MXD3, SMAD7, ZNF724, CCDC186, NUP58, EPHA5, KCNAB2, HSF2, TIMM17A, CSDE1, FGF2, ZEB2, ZNF740, CEBPZOS, IFITM1, COMMD1, RUFY2, SMAD4, SP3, ZNF827, NAP1L1, FMR1, PNMA1, NUDCD3, SLC39A9, RB1, LIN7C, IQGAP2, PCDH9, EARS2, PPP1CC, PIAS2, DNM1L, ERCC6L2, IRF4, AKT1S1, ELOC, RPL7, PDP1, SRSF6, MGST1, VDAC1, ZNF850, RAD23B, PURA, EIF5B, PRKRIP1, PAIP2B, FBXO30, CTNNB1, GLB1L3, COPG2, ZNF484, MINDY2, FAR1, ASB7, PNN, CARM1, CD47, KPNA5, TBC1D20, HIP1, SLC38A2, PRXL2C, ARCN1, RACGAP1, BIRC6, COLGALT1, ZNF658, RABGAP1, PSIP1, CHFR, PTP4A1, ABHD17B, TXNDC9, SOD2, NHLRC2, SETD2, SC5D, MAP4K3, PNPT1, DUSP22, ZNF699, BOD1, GRK2, PIKFYVE, FOXP2, ABL2, RPRD2, TTK, EFR3A, FAF1, CHST15, RAD21, PSMB5, UCK2, SLC1A5, RBL2, CCDC126, RPL11, NIF3L1, SNX18, OSBPL3, ASF1A, ZNF300, MKNK2, TARS1, PURB, PCLAF, NRBP1, LTAP1, DSEL, NDUFA3, CPSF6, MYO19, TAF10, CPSF2, EIF2A, ZNF253, RORA, CYSTM1, YWHAZ, NAA11, LPIN1, LSM3, GDAP2, BTG3, SFT2D1, CAV2, RBX1, OAS2, ELOA, POLR2A, ATXN10, KSR1, TMEM170B, CFL2, JCAD, WAC, R3HDM2, SMARCAD1, HNRNPA2B1, RBIS, GART, ST7, CKAP2, PPIG, TRIM26, RETREG2, SBDS, TADA2B, BCL2L11, SMARCE1, VAMP3, ZNRF2, SAT2, PCDH10, RAB2B, RTKN2, SLC25A3, MMD, PFKFB4, TM9SF3, FAM13A, PI4K2A, MKRN3, FBXO28, PLAA, PACRGL, SLC25A20, SF3A2, STAM2, LAMP2, CLTC, FUS, DYNC1LI2, BRMS1L, TP53INP2, ABHD5, PRDM1, PPP2CA, ZNF738, RC3H2, BCL2, TNFRSF10A, TMEM60, RALGAPB, AGGF1, KDELR1, SENP5, POLR2M, TMED8, SUCO, ABHD3, ETFRF1, ITPKB, PUM2, PSME3, LARP4B, SNX9, KLHDC2, RNF44, CERK, DDX39B, HMGB2, DDX3Y, B3GNT2, RMND5A, JPT1, EYA1, AASDHPPT, FOXK1, MKRN1, REV1, MEF2D, NFKBIA, SLC23A2, CCNL1, FNDC3B, TRPS1, JADE2, RABGGTA, CHD2, TNFSF9, SH3GL1, SANBR, RPS6KA3, RCSD1, TRIM37, NFXL1, SLC35A1, PTDSS1, DNTTIP2, RAB22A, PLK1, LNPEP, ZBED5, INTU, HMGXB4, MARCHF6, TSPYL4, ZNF124, TEX19, PAK2, PAICS, RASSF3, DNM2, GRB2, TRIB1, IFT38, MTMR2, ZHX1, IER3, PHLPP2, RBM15B, CCDC25, EIF4A1, MIER1, EGR1, LTN1, MLXIP, TOMM70, FYRD1, SLC25A46, SNX29, KLF13, RBAK, TFB1M, HDAC2, TOMM5, MCM8, KLHL5, POLI, POLR2G, UBN2, MBP, SP1, GPBP1, HLA-C, CALM2, ABL1, VPS52, SCD, MTUS1, MAGEA12, RABL3, METTL8, GMPPB, PNPLA8, SNX14, ZC3H11A, SEC63, PHIP, TUBB4B, PKD2, PBK, ZC3H13, ADPRHL1, APOLD1, MIGA1, NUCB1, FITM2, PPM1A, MTF1, BRD10, STK38L, KIF1B, TUBD1, NR6A1, JADE3, TNPO2, PPP1R2, LCOR, SPRED1, CTNND1, PHTF2, GALNT3, KCTD3, MAX, ZNF107, YWHAG, NCBP2, TRIM21, SIAH1, TMEM154, DYNC1LI1, CLPTM1L, GSK3B, PIAS4, PER2, MED6, TOB1, FBXO21, SFXN1, DDX3X, SUGT1, GSKIP, PANX1, KLHL9, STYX, ARFGEF2, CPEB3, ZNF436, GOLGA4, TSGA10, C9orf78, RIDA, CD164, CEP135, CREBL2, CIAPIN1, MOB4, DHPS, ZNF652, NUB1, BTBD1, VAMP4, MYH9, HNRNPU, ZBTB6, DCAF7, NAA15, ZMYND11, KLC1, PNRC2, SSR3, ATP6V1E1, BZW1, USP12, ZSCAN12, HFE, PHACTR4, THAP1, H2AC17, LARS1, SDHB, UBXN7, ING3, DENND1B, CD86, IPO5, ARFGEF1, RAB11A, RNF38, RASA2, CCNG1, ATF7IP, PPM1B, ADIPOR2, CFAP20, CHM, KBTBD2, SMARCA4, TBPL1, IGF2BP3, XRN2, RBM33, TBC1D14, TECPR2, MEX3C, USP33, RSBN1L, TMPO, TTN, IREB2, CEBPZ, BUB3, CIP2A, HIF1A, SPTY2D1, KLF9, IQGAP1, LNPK, CBX5, KIAA0040, GPR75-ASB3, RTL8A, CD48, ATP5MJ, COPG1, ZSCAN29, ARHGEF12, ARL8B, CDC73, GTF3C4, NAB1, PRKAB2, TRUB1, NR1D2, OGA, DNAJC19, ANXA2, DGKH, TBCC, SH3GLB1, DDX18, SREK1IP1, STARD7, UBA1, LRRC58, GPRIN3, MSMO1, NOL9, RNMT, SYPL1, CD200R1, ECT2, FOXO1, ENTR1, CLCC1, NAP1L5, CASP8, NDUFA9, PARD6B, UBAP2, COPS3, RBM8A, SOS1, DYRK1A, ZNF397, KLHL23, ZNF85, MED11, RIF1, FERRY3, SPTSSA, RNF181, BRD2, ASZ1, HCFC1, DUSP11, XPO4, ZNF438, QSER1, MTFR1, VMA21, DNMT3A, ORMDL3, DNAJB4, UBAP2L, UBE2V2, ADRB1, ADAR, RAB11FIP2, RHOA, UPF2, PUS7L, MAP3K3, MRPS16, C5orf15, TNRC6C, DENND6A, BTBD3, MTPN, BLCAP, LSP1, LGR4, MAP3K20, HMMR, FAM133A, LNX2, ZNF680, ZFYVE21, RAB3GAP2, ABITRAM, RIT1, SAMD9, CYTIP, FIGNL1, RGL2, SMG6, IL21R, IL2RB, TET1, DAPP1, SNIP1, RB1CC1, RBBP7, SCAF4, CXCR4, NBR1, PAM, FEM1C, ATXN1L, GLCCI1, DDX17, GLYR1, KLHL28, SF3B1, ZNF512B, DCC, DMTF1, HNRNPR, AIMP1, MED1, RAMAC, TLE1, QRICH1, GPR160, REST, ANKFY1, TMEM65, GOLM2, ZNF267, ABHD10, TLR3, OSBPL8, ZNF576, RPA2, PCNX3, KPNA1, RAB11FIP1, DCAF16, SAR1A, RPL37A, PPP4R3A, TMEM35B, SLBP, COX7A2, TMBIM4, RHOB, HERPUD1, ZBTB10, CCNT2, GTSE1, MUSK, SERPINB9, PIF1, TXNDC11, HSPA9, ZNF93, CANT1, PRDM2, ANKRD11, CDKN1B, TJP2, SKA2, ZNF543, LDLRAP1, MMS22L, MRFAP1, PRMT3, YTHDF3, OXR1, RPRD1A, YIPF6, VDR, GIT2, GBP4, JMJD1C, ABI1, GORASP2, ALS2, PSMD3, ADGRL3, HNRNPA1, EPDR1, NARS1, PSMA7, FLVCR1, DECR1, ADPRM, AP3B1, ANKRD13C, MRPL39, MRPL42, SON, TMCO1, SOCS5, ZDHHC2, VPS13C, IPMK, AKT2, HIBCH, SLAMF7, MET, ZNF81, PAWR, SNX27, PAPOLA, PLPP3, TENT5C, ARFGAP2, RCOR1, DHRS7B, PICALM, RPLP0, DBR1, GET1, RCOR3, LY9, PCBP1, ZNF83, ABRAXAS1, HEBP2, VGLL4, ALG2, EI24, HNRNPK, MNT, ZNF207, LRCH1, MAP3K7, RSBN1, MKLN1, ZNF678, VTA1, DPY19L4, RTN3, GOLGA5, NDUFA8, ATL2, ZNF44, ACSL3, PKM, MAFK, ALCAM, GABARAP, PIK3R3, USP3, UBL7, PSMC4, HSD17B12, UTP11, DARS1, DCAF12, CHCHD10, SPEN, TRIM25, CDS1, DDI2, EPC2, AAK1, CCDC88A, DST, GHITM, LONRF3, PSTPIP1, GAREM1, WDR59, TOMM20, BBX, TRIO, PIP4P2, YWHAE, MTMR1, HLA-B, UBR2, YJU2, GNAI2, SUB1, BTF3, MICAL3, NBN, VPS4B, ATM, TSC1, PROK2, DCP2, TFAP4, NMI, EVI5, LIG4, STAT3, SERTAD2, ZNFX1, ZNF623, CREBRF, TMEM33, LAS1L, PPM1D, PUM1, DPY19L1, SEC24B, ATG16L1, YEATS4, HADHB, MDFIC, ARL6IP1, SNRK, SNX17, FRY, TGFBR3, CEP63, SETD1B, DIS3L2, DHX9, AKIRIN1, IFIH1, CREB1, MED13, DNPH1, ETV1, WASL, CFH, PRKACB, ZBTB5, SMURF2, ZNF273, POLQ, TMEM123, WASHC4, ZNF506, MBD2, ZNF766, RRP15, TCAIM, ZNF714, CBFB, DNAJB14, MYB, CHD1, OAZ1, RAP2C, SLC2A3, WIPI2, RNF24, ARID5B, STIP1, ITGA6, NDUFB5, VCL, CEP44, KRR1, UBR3, RNF146, EIF3E, FAM20B, URI1, KMT2C, CFLAR, IGSF3, DENND5B, C4orf46, RO60, EP400, TSN, KIFC2, CCNG2, MORC3, PPP3R1, NUFIP2, SLC26A11, RPN2, RFXAP, EXT1, NR2C2, PARP14, SLC71A1, NDUFB4, GPBP1L1, ZEB1, USP24, IRGQ, H3-3B, ZNF618, HSPA4L, ZNF367, FAM216A, LYRM7, TOX3, MRPL51, GCC1, PTAR1, KLHL36, FNIP1, MYO1C, TULP4, FRYL, FLCN, CLEC16A, ATP5F1D, GPCPD1, RAB1A, EHD4, DOCK7, JADE1, POLR3K, SIK2, UBE2J2, IFNAR2, NAXD, RIC1, CAND1, PANK4, CDK4, DLG5, ZNF728, KLHL8, ASPM, AZI2, WDR33, ANKRD29, LBR, HNRNPC, SNX3, CHMP2A, PPM1K, ERI2, H2BC1, TMX3, PUS10, NDUFS1, ZNF544, ZBTB1, HDLBP, C9orf72, GAB1, ZNF420, RNF19A, PTPN2, DDX47, TMEM59, LIN54, CAV1, PDE12, GNB1, STAG2, PTBP3, MAT2B, AKAP10, RICTOR, SREK1, RBSN, ANKIB1, STX2, CSE1L, RUNX1, INPP4A, AKAP11, CDK17, PDCL, SMC3, CNOT2, CSNK1G1, USP31, CUX1, LONP2, WEE1, NCKAP1, RAE1, TP63, RNF166, CNOT1, DCAF8, COPZ1, CLDN12, RARG, CROT, PTPN13, HAPSTR1, GLE1, PCGF5, TWF1, NOP56, SPCS3, FECH, VAPA, CNOT6L, SPIN1, MTCL1, TRIAP1, PECR, H2AZ1, NFIA, REV3L, AHNAK, ARL8A, ABCE1, EPC1, EPB41L4A, TRIM14, PEX13, USPL1, ZNF655, PPP2R5D, TAB2, MSI2, DHX40, FBXW2, ITPR1, SS18, DSTN, GPR27, ATG3, SUPT5H, DRAM2, CALR, UBE2D3, RAB14, OPTN, CGAS, MSH3, PANK3, UBE2O, SRPK2, RC3H1, ZCCHC14, MGRN1, CENPN, PIM2, SLC20A1, MARCKSL1, USP46, DYRK2, GTPBP4, RTN2, IFI16, NDUFS3, DEPDC1, CAMSAP2, ABCF2, ATP6V0E1, USP10, TXNDC15, RAB7A, ZBTB4, SAP18, KBTBD11, FOXP1, CCDC50, ZNF143, TMEM170A, RWDD2A, ZBTB38, TMF1, ERLIN2, KIF11, LYRM2, NT5C3A, KPNA3, CHD8, ANKRD50, SLC6A15, STX12, BID, VIM, STRIP2, WDR26, CNOT4, ROCK2, BTN3A3, LDHA, RBM48, NRDC, AGPAT3, EIF1AX, TBC1D12, TPD52, S100PBP, PRPF40A, XPO1, TPO, MFAP3, RABIF, SART3, MAP3K2, CPEB4, ANKRA2, CELF1, ZNF160, ELK4, MPLKIP, PCMT1, ZNF805, PRR3, SETD7, ZBTB18, MAML1, SLC61A1, ZMAT3, POGK, SCRN3, HNRNPF, TRAF3IP3, GPI, ATG14, HSPA4, KAT6A, PALS1, UBE2W, CDCA4, CRKL, ELK3, AP2B1, GIGYF1, GPR180, ACVR2A, AZIN1, TMEM267, UBE2Q2, ITGA8, COXFA4, IMPDH1, VKORC1L1, IKZF5, WBP11, CLTA, MYO10, ARHGDIA, ERBIN, RNF111, IMPDH2, CCND2, USP6NL, PDP2, STK17A, BRK1, RAP1B, AP1G1, EIF5, CERS6, TOR1AIP2, CALU, MTCL2, TNKS2, ZNF37A, ANAPC13, FBXW8, ENTPD7, KIF3B, YME1L1, TMEM50A, JARID2, MARCHF5, MTMR6, TOPBP1, LSM14A, HBS1L, BNIP3, TCP1, RETREG3, HYLS1, RHOBTB3, CILK1, HMGA1, RNF40, TRMT1L, BAZ1B, TATDN2, FNIP2, ZNF776, ASH1L, ELF2, MOCS3, RPS29, TFRC, GNPAT, PDE7A, PAFAH1B1, NISCH, HOOK3, ZNF749, RRAGA, TIPARP, MTX3, FCHO2, RNF138, NCSTN, DHX33, CAST, SKA3, SNX25, HSPA13, NUP43, ESRRA, ABI2, MOGS, FHL1, TMEM181, ATP6V1A, TXNRD1, SLF2, RAB30, ARL5B, FAM120AOS, CDADC1, MNAT1, H4C2, PLEKHF2, ARID1A, VCPIP1, PCGF3, MEAF6, ERICH1, APPL2, CREBZF, RFK, TRMT61B, ELL2, ACSL1, RNF103, PXMP4, USP7, SLC33A1, UHMK1, NFKBIE, RGL1, USP19, MOB1B, ANKRD17, YIPF4, STARD4, LRIF1, SMC5, SPRYD7, RABGEF1, RPF1, PSMD5, DNAJB1, FGD4, MIA3, SELENOT, ANKRD40, KANSL1L, NSUN4, ZNF101, CPEB2, STRN3, SKP2, MACROD2, REEP3, ZNF66, C14orf119, SLC30A7, TET3, MTMR12, RNGTT, RAP2B, PRKDC, AUTS2, CTDNEP1, KNTC1, CAPRIN1, RAN, ZNF764, CEP57, ATP5F1B, GOPC, ZFP91, KPNA2, MYO5A, SEL1L, RRN3, BRIP1, PJA2, BTN3A1, ZNF280D, RYBP, SF3B3, CRK, SLC25A16, SRSF1, MTMR9, SLC37A3, CERS2, NABP1, SPATS2, MGAT4A, MGA, SLC35A5, TPR, DNAJC27, KIAA0753, IRF1, AMD1, ZNF92, CNTNAP1, RSRC2, CNOT11, CCNA2, PRELID3B, ZNF121, EXOC4, EIF2S1, SPG11, ABLIM1, MEF2C, ATG12, MARCHF7, BTG2, TARDBP, LIX1L, PPARGC1B, C21orf91, RFX7, ZNF292, FAM171B, ZMYM2, CNOT9, MTDH, RMND5B, LMAN2, CARMIL1, TTL, RERE, TES, ITCH, IVNS1ABP, FXR1, ZNF28, CSNK2A1, CCT4, ANGEL2, PPP1R12A, APEX1, DERL1, HSP90AA1, HDGF, RRM2B, NRROS, RABGAP1L, RPS27L, HSPH1, MED4, KDM3A, PLEKHB2, DCAF10, ATRX, UBE3A, RBM47, SEPSECS, MYLIP, MBNL1, RAC1, HNRNPH3, EMB, WDR1, FAM120C, TMED5, KIF5B, ADD3, DDX21, SDAD1, FEM1B, LETM1, ARF4, KLF3, TRAPPC8, ERO1A, RREB1, ZNF302, PGRMC2, PEX2, SERINC1, HLA-A, CEP97, KLHDC10, ATG9A, PTGES3, TPT1, PPIL2, RPL41, RRAGC, EFCAB14, YOD1, FBXO5, BIRC2, SGK1, MAGEC1, CNGB3, SMIM19, PBXIP1, ATP2C1, PTCD3, FOXM1, CSNK1A1, ARFIP1, SPMIP4, SUPT4H1, SIRT1, MMACHC, EIF4E, TRIM32, ACVR1C, NUCKS1, WBP1L, SKIL, STRN, FAM177A1, KIF2A, CEP350, GXYLT1, TMEM179B, RPL18A, TRIP11, UBE2G1, BIRC3, ZFP36L2, VIRMA, IPO11, IQSEC1, H2BC21, NXF1, KDM5A, MTMR10, MINK1, KDM3B, KLHL15, HNRNPM, ITGB1, TGS1, KLF12, TCF20, STEAP2, NAA50, DCUN1D1, PFKM, RBM12B, C20orf96, TNPO1, LEMD3, HIVEP1, RAB3IP, HDHD2, COX7B, ZNF664, ZNF681, C5orf24, USP28, XIAP, COPS5, DPP8, TBC1D5, SOCS6, NET1, PNRC1, YTHDF2, RBM22, TIGAR, WDR48, TPRKB, TOP1, REL, ZNF347, TRAM2, HCFC2, PATZ1, L2HGDH, PTPN11, EIF4EBP2, P2RY1, ZC3H14, PABPC1, TOP2B, COQ10B, CRLF3, AK3, PPP3CA, TRIM65, SLC60A2, SLC25A36, SEC23B, NUP155, LANCL1, RASSF8, HS2ST1, ZNF281, IRF2BPL, RNF135, IPO7, AMMECR1L, PIP4K2B, DIMT1, ZNF248, COX20, ACBD3, TBC1D15, CEP85L, PRKRA, SAMD4B, COP1, FZD6, MANBAL, NR3C1, ATP5MC3, BAZ2A, BRWD1, BICD1, ARLN, ZSCAN25, TRAK1, G3BP2, HDDC2, NR2F6, KMT2E, DAG1, XPOT, ZNF260, TRIP13, RBPJ, ANKRD31, SACM1L, MBNL2, IKZF3, CDC27, EIF1, BLTP3A, IST1, SMIM15, GLG1, WDR4, FOXJ3, RBM12, YAE1, ZNF429, CEP85, NGRN, ATAD1, MIDEAS, RAB21, EPB41L2, TMEM214, TSG101, MTHFD2, STXBP4, FBXL20, RAF1, SYNE3, PHB2, COX5B, PGBD2, ADAMTS20, RPL7L1, DNAJA2, MAT2A, DNAJA1, ARHGAP12, CLCN3, TXN, MYO1D, CAMTA1, HLA-DPA1, MDM2, P4HA1, USP8, NDUFC1, BTF3L4, ZNF676, F8A1, CCNE2, CHERP, VPS54, TNRC6A, YWHAQ, KLF6, PPP6C, ZNF217, PHACTR2, YWHAB, RPE, UBQLN1, YARS1, COPS2, PLEKHA2, PPIB, MTHFR, TMBIM6, H4C4, PPP2CB, MEMO1, SELENOI, ZNF891, PANK1, INTS10, NSD2, NOTCH2, FBN1, SUOX, SLC7A1, MCPH1, B4GALT3, FBXL19, COG5, SLFN13, DICER1, ANXA7, LARP4, SPTBN1, IRF2BP2, PCDHB15, VHL, KAT2A, ZCCHC3, UTP23, BCL3, LRRC8B, AUH, CREG1, SCAMP2, WDR82, OGFOD1, COMT, PHC3, CENPI, TGIF2, SBNO1, PEBP1, DNAJB9, ZNF451, ZNF12, ATP2A2, IMPA1, SMAD2, SNU13, TNFRSF10B, ASAP1, SYNCRIP, NCOA2, PKN2, EPN2, FAM217B, ZSWIM6, LATS1, MRPS10, CDC37L1, SFT2D2, SLC30A1, PCBD1, UBQLN2, AFF4, RELCH, CUL5, FAM168B, RELN, GTF2A1, CBR4, NFIB, ZNF254, SH3BP5L, SAAL1, ADNP, IL23R, ZNF687, LCLAT1, RNF126, SASS6, WDR43, CTH, MSH6, DHX15, CLIC4, RNF41, MCCC2, PROSER1, PFKP, ACAP2, DYNLT1, RPL13A, FAM241A, TAOK1, JAGN1, MARK3, ITGAV, RESF1, CNOT8, AFF1, ADSL, MARCHF2, HSBP1, MKI67, ZNF736, KIF21B, CCZ1, ATF2, SOCS4, OTUD4, EXOC2, TMEM245, FHIP2A
Column: Table_6.xlsx-Targets-Unnamed_0
Caption: representing 97% of the counts detected for viral microRNAs in KSHV (+) tumors ( **Supplementary Table 6**)  KSHV miRNAs analysis in KSHV (+) tumors and pathway analysis of their EVT  Click here for additional data file

Genes (24): COL6A1, HMGA2, EGFR, MMP9, VIM, MYC, FN1, KDR, MMP14, CDKN1A, E2F1, BMP4, DNMT1, RAC2, MDM2, EZH2, ROBO1, MMP2, FOXO1, COL2A1, ABCC1, BAX, CDH1, SPP1
Column: Table_3.xlsx-FE-Unnamed_15
Caption: genes previously obtained across the different comparisons of our model ( Figure 3A and **Supplementary Table 3**)  Pathway analysis of the selected lncRNAs and their EVT genes DE in the corresponding comparisons  Click here for additional data file

Paper: PMC8242244
